Paper: PMC4768230
Source: Rummagene, which extracts columns of genes from supplementary tables. Genes are given as human symbols even where the study used another organism, and not in the table's order.

Column: 10637_2015_Article_259.nxml--Gene_name
Caption: according to the manufacturer’s instructions; real time quantitative PCR was performed as previously described [**1**]  Primer sequencesAPRTDPYDPRPSSLC22A7SLC29A2TK1TYMPUCK2UMPSUPP1
Genes (10): APRT, DPYD, MSMB, SLC22A7, SLC29A2, TK1, TYMP, UCK2, UMPS, UPP1
